Gene lists read by software from the paper's tables and supplementary files (Rummagene). Names were converted to human gene symbols, whatever the organism studied; row order is not kept.

Genes (12): ATM, BARD1, BRCA1, BRCA2, BRIP1, CDH1, CHEK2, MLH1, MSH2, PALB2, PMS2, PTEN
Column: HUMU-2026-6601291-s003.xlsx-CNVs-Supplementary_Table_3_CNVs_full_list

Paper: PMC12759264
